Paper: PMC11748584
Source: Rummagene, which extracts columns of genes from supplementary tables. Genes are given as human symbols even where the study used another organism, and not in the table's order.

Column: 13018_2024_Article_5414.nxml-Table_1-Gene
Genes (5): PCNA ALPL MYC RUNX2 CCND1
